Source: Rummagene, which extracts columns of genes from supplementary tables. Genes are given as human symbols even where the study used another organism, and not in the table's order.

Genes (50): PYCR1, LTF, KRT36, MLST8, VWDE, MAF, OXTR, METAP1, FNDC3B, ITGB5, KIF26A, IKBKB, SHCBP1, RPL10L, ALDH3B2, YJEFN3, KPRP, MYO3A, ADAMTS6, PROCR, RRAS, ITGB6, LYZ, WDR47, MELTF, ARNT2, NOTCH2, DNAJA2, FLRT2, MYRF, DCUN1D3, RHOH, SLFN13, GAREM1, GAREM2, HSPG2, DSG2, ASIC3, ZNF646, MMS22L, INPP5A, SLIT3, SYCP2L, DNAH12, PIGR, NAIF1, IL17C, MLEC, ABCA2, SLFN11
Column: fnagi-14-965943.nxml--Gene_symbol
Caption: For a complete list of the proteins and the corresponding peptides, please see Supplementary **Table 1**  The list of potentially palmitoylated proteins and peptides identified in this studyABCA2ALDH3B2ARNT2ASIC3ADAMTS6DCUN1D3DNAJA2DSG2DNAH12PROCRFLRT2FNDC3BGAREMLGAREMINPP5AIGHG2IGHG3IGHG4IGHMIKBKBIL17CITGB5ITGB6KIF26AKPRPKRT36MLST8LYZMAFMETAP1MLECMMS22LMYRFMYO3ANAIF1NOTCH2OXTRPYCR1HSPG2PIGRRHOHRPL10LRRASSHCBP1SLIT3SLFN11SLFN13SYCP2LLTFMFI2VWDEWDR47YJEFN3ZNF646

Paper: PMC9576141
